Gene lists read by software from the paper's tables and supplementary files (Rummagene). Names were converted to human gene symbols, whatever the organism studied; row order is not kept.

Genes (14): SLC2A1, SLC2A10, SLC2A11, SLC2A12, SLC2A13, SLC2A14, SLC2A2, SLC2A3, SLC2A4, SLC2A5, SLC2A6, SLC2A7, SLC2A8, SLC2A9
Column: 41556_2025_1840_MOESM4_ESM.xlsx-Fig1-Unnamed_1; 41556_2025_1840_MOESM4_ESM.xlsx-Fig1-Unnamed_22

Paper: PMC12904792
